Paper: PMC5689656
Source: Rummagene, which extracts columns of genes from supplementary tables. Genes are given as human symbols even where the study used another organism, and not in the table's order.

Column: oncotarget-08-85909.nxml--Gene
Caption: In total, 5**3**  List of differentially expressed proteins on monkey testis collected at day 60 post-treatment compared with pre-treatmentHIST1H2BARPL18AIGHMDCNKRT8OLFML1ANXA2LGALS1LGALS7COCHTXNHBBF13A1ANXA1APOA2TMSB4XCA2COL4A3PRELPLUMS100A6IGHG1BGNMFAP4
Genes (22): PRELP, RPL18A, LGALS1, COCH, CA2, COL4A3, ANXA1, ANXA2, APOA2, LUM, KRT8, MFAP4, BGN, LGALS7, S100A6, F13A1, TMSB4X, DCN, H2BC1, TXN, HBB, OLFML1
